Paper: PMC6609352
Gene lists read by software from the paper's tables and supplementary files (Rummagene). Names were converted to human gene symbols, whatever the organism studied; row order is not kept.

Column: or-42-02-0533.nxml--Genes
Caption: the hub genes of the top 3 upregulated and downregulated miRNAs are presented in **Tables V**  Functional and pathway enrichment analysis for the hub genes of the top 3 upregulated miRNAsHIF1ASNAI2, HIF1ASNAI2SNAI2, PTPN11PDPNSNRPD3YY1YY1, SNAI2YY1, SNAI2, HIF1AUBE2D1PTPN11PTPN11, HIF1A
Genes (7): HIF1A PDPN PTPN11 SNAI2 SNRPD3 UBE2D1 YY1
